Gene lists read by software from the paper's tables and supplementary files (Rummagene). Names were converted to human gene symbols, whatever the organism studied; row order is not kept.

Genes (216): ZNF763, TMEM255B, ANO5, VSTM5, H2AC25, APOB, POPDC2, CES3, PCYOX1L, SPATA25, SCUBE3, NSUN7, SPACA9, ANKRD29, RASL11B, CTSB, PCDHA11, HDGFL1, ZNF577, ERICH2, STK33, PABPC1L, ING4, SRPX, VWA5A, PCDHGC5, SP8, ISL2, TSPOAP1, CC2D2B, EIF4A2, MACROD1, COLEC11, HOXB9, HSPG2, SCN2A, MIXL1, PGGHG, HLA-DRB1, ANGPT4, RUMY2, ZNF746, CERS3, PTPRH, ART1, SOWAHA, LEFTY1, CDK5R2, C6orf163, GAA, ADAMTS20, ZNF138, H2AC13, CHRDL1, ODAD1, KRABD1, GAR1, TRIM45, FRAT1, SNCAIP, ADARB2, BEX3, TRABD2A, PPP1R1B, ALOX5AP, SERPINE1, CYP11A1, NME8, H1-3, MEX3A, HOXB4, H2AC6, RP1, BCL2A1, HLA-B, NR1H4, CEBPD, RCBTB2, MSLN, KLHL6, RGL4, GOLGA8A, HNF4G, ARMCX2, ICAM2, RAB3A, CTXN1, SOX2, MAPK15, ARHGEF10L, PPP1R27, SOX11, KCNJ12, ABHD14A-ACY1, PET100, FNDC4, EPOR, EGF, CFAP70, POU6F1, GPM6B, PIF1, PDE4B, MDK, RGS3, THBS4, ZBED8, CRYAB, OAF, FGF18, ACSS3, LBX1, RIPPLY2, CAMK2A, CBY2, RSRP1, KCNT2, LENG8, SLC25A42, CDPF1, PARVB, SPRR2A, SMO, DLG4, ACAP1, MESP2, ASCL5, FABP6, EIF4A1, UBAP1L, GPR141, SALL4, ITGAX, CACNA1I, YJU2B, SYNPO, ALDH4A1, MESP1, ZKSCAN7, ADGRL3, RFLNA, PATL2, BTBD18, ASIC1, H2BC17, NAA11, AGAP6, SULT1A1, ZNF783, DKK3, RGS9, ICAM5, TSBP1, IFI6, ENO4, DEPP1, C1orf115, HOXB8, HIF3A, LRRC23, CHCHD10, SKAP1, HS6ST3, FGGY, HSD17B8, SLC16A14, KRT31, MYRF, LRRC75B, OSCAR, SLC2A3, AP3B2, TPPP3, MAGEA4, LYPD6, GASK1A, GABBR1, MMP11, H2AC17, OR56B4, SIGLEC1, ZNF606, DACT3, ITPRIPL1, SMIM2, PILRB, CXCL9, GP5, MELTF, F8A1, CFAP73, ARMC10, ZNF442, ACTN2, C1QL4, DMD, ANKLE1, FAM156A, ANO3, RFX8, SOCS1, PIGZ, KCNG1, ACP5, RGMA, FGF13, SHF, ADAM32, DLGAP3, CIMIP6, TRPV1, IL4I1, SLC43A1, SLC13A3, GSDMB, DNAL4
Column: 41598_2017_19010_MOESM6_ESM.xlsx-Coding-Unnamed_58
Caption: the DEGs for both p-values and q-values into protein coding genes (PCG) (Supplementary Tables **4A**)  Supplementary table 4A

Genes (1562): EIF4A2, CYP27B1, GLRA2, MCEE, ERMP1, DUSP6, FGFR3, ITGA9, DNAJB9, TIGD3, PVR, CGAS, SH3YL1, DYNC1I1, CACNA2D2, MT1E, THEM5, PRKCQ, GBP5, CASP9, SIM2, RGS10, ARL5B, RHBDD1, CLCN6, FAM241A, DDR1, KRT83, NCF4, PJA1, COX10, PRSS16, KRT6A, FNDC11, FOXN2, RNF208, PAK1, IL17D, GBP4, LAMB1, TLE2, ACER2, GDAP2, RIGI, LYPD5, PELI1, PRDX5, MSR1, MUC16, KRT5, FAM131A, SPRR1B, RFTN2, IL15RA, BAIAP2L1, SMURF2, BARX2, PSMB9, ENTPD2, ZBTB34, CORO1A, SLC4A5, NOTCH3, ATP7B, BHLHE40, MAST4, RNF152, PTPN3, PHYHD1, GPR37, CLTRN, CDC42SE1, ZNF550, MTHFD2, COXFA4L3, ADD2, TLDC2, AGRN, ENPP5, QPRT, PLCH2, MYC, AMOT, PPM1K, JUP, ERN1, PLA2G4E, AGPAT2, BST2, C4orf36, C2orf15, MOV10, PPAT, TMEM92, POLR1B, SAMD5, ADIPOR1, TFEB, PSAT1, NCAM2, TMEM40, LGI4, IL18, DRAM2, ABCA2, GDPD2, PIK3CB, TP63, A2ML1, FAM241B, PCSK6, ISM1, TNFSF14, TMEM141, ITCH, FXYD7, CMTM4, RAB27B, LONRF3, RASGRP2, ANKUB1, SINHCAF, TGM5, TMC7, PRICKLE4, GPSM3, CCDC122, SATB1, ATP13A2, SLC52A1, XRRA1, PRNP, KLK6, HOOK2, ARHGAP18, RAB33B, KLHDC8B, HELZ2, TNFRSF21, RINL, PDE4C, DBNDD2, TMLHE, BRSK2, JAK3, DYNLT1, BTN3A2, CISH, ACOXL, TUBE1, SLC44A3, AP1M2, SOWAHB, GJB4, SLC29A2, ESRP1, TAFA3, CCDC68, STYK1, HEBP2, METTL2A, OAS2, TOM1L1, PTK2, CACNB1, CD274, VWA1, ZXDB, ANKRD13B, IGFL1, ZNF121, KIAA1614, EXPH5, ESM1, CORO2A, FRMD4B, LRIF1, OSBPL3, CKMT1B, PLPPR1, SPRED3, CD86, SOCS3, ALG10B, DSC3, CYB5R2, TMIE, SMAGP, APCDD1L, HSPA4L, ST6GALNAC2, ITGB2, OTOP2, BIK, TJP3, KLHDC7B, RBBP8, CDK18, RAB27A, ARHGEF2, PSMB8, PEX1, S100A16, PMAIP1, FNTA, BTN3A3, VGLL3, LRATD1, OPHN1, PXYLP1, THSD4, PGAP6, THBD, WNT10A, ERBB3, ITPKC, RTKN, MTFR1, TTC39B, SLC25A23, SYDE2, ZNF385A, NCR3LG1, IL20RB, TMEM71, CELF2, CFAP263, YBX2, ACVR1C, SEMA7A, ALS2CL, IGSF9, CD247, PLEKHG6, HORMAD1, RASSF5, JMJD7, SPINT1, LRP11, MIA, PHLDA1, TRIM15, KBTBD7, NR4A1, SLC7A11, ZNF565, LRSAM1, CTDSPL, ITGA1, MFAP5, TSTD1, TMEM63B, B4GALNT2, FGD6, DTX2, RTP4, SPRY1, IL11, NLRP3, SYNGR3, LAMA5, LINGO2, CASP4, HCAR2, CELSR2, FAM110C, GSAP, PERP, NOTCH1, SHISAL2B, RAVER2, SERPINB1, SSH1, APOL3, PDCD2L, TMOD3, BEX2, ADGRG6, SERPINB4, SLC20A2, A4GALT, CYFIP2, ST6GALNAC1, SLC9A2, JAG1, RAP1GDS1, VSNL1, LSR, KRT15, TTC13, PDP2, SACK1E, ALPK1, SACK1F, MCL1, TMEM68, ST6GAL1, FDPS, PKP3, CYTH4, BEST3, HYCC2, RGP1, KIF3C, LYN, PRRG2, SEC23B, TAP1, USP53, CIMIP2B, OSGIN1, CYP4F11, NPM2, PFDN2, STK38L, TPBG, VGLL4, SLC25A22, LITAF, GDA, IRF5, MYEOV, OR51B5, NTNG1, SERPINB13, SYNGR2, HOXD1, KIF21A, AANAT, FOXC1, ADGRE1, NPC1, SEC16B, SLC37A1, ABCA7, GRAMD2A, TRAF3IP3, SIRPB1, HID1, COL13A1, SLC3A2, RBCK1, RNF103-CHMP3, ALDH3A1, CHMP4C, LCK, TP73, MYO7A, KLHL13, PIK3IP1, TCF7L1, XPR1, ZNF692, NOXA1, TDRKH, SYNE4, PLCL1, SACK1G, KLRG2, ARAP2, RBM15, GATM, MARK1, CAPN1, MPZL2, ZNF264, ISG20L2, MPC1, ERVMER34-1, PPP1R3D, PUDP, MFNG, ENTPD4, STK3, YPEL3, NRARP, BCAN, RPL27A, SLC12A4, ZNF256, COG6, SOX15, TXLNG, HAND2, FBXO2, UBA7, GRPEL2, CLMB, MGAT4A, TLR1, PAPOLG, ADORA2B, EVPLL, NFXL1, ALDH1A3, CD164L2, TBX6, LRP5, MFSD2A, SLC37A2, WNT4, MAFK, IL20RA, PHLDA2, TSEN54, FXYD1, SESN2, KLHL2, LDLRAP1, KRTAP1-5, NCF1, TMEM154, NIPSNAP1, EPCAM, THBS1, SOX6, LY75, SORBS2, PTPRZ1, KIAA0040, RHOD, BAG3, CRABP2, SUSD3, PRDM11, KLHL11, FYCO1, PLEKHF1, GBP6, NES, FGFR2, PPFIBP1, OCIAD2, BCAT2, CDH26, GSDME, FBXO6, SOCS7, MIF4GD, JPH1, ARHGAP25, TNXB, DMTN, STX1A, ADCY7, IFNLR1, MBP, FDCSP, NIT1, STYXL1, CA2, PLEKHG5, BMP6, PLD2, COX6B2, CORO2B, LIPE, KDR, RGS20, PYCARD, GFOD1, PGAP2, CFH, POC1B, INPP4A, KHDRBS3, NBEAL2, TBC1D8B, RGMB, RAP1GAP, RNPEPL1, MAFF, TCF20, MAPKBP1, TOB1, SRGAP3, TMEM221, NFIA, GRK2, ICAM1, UBD, RCSD1, MBD5, POLR3D, ETV7, TRIM5, SSC4D, SRPK1, FXYD5, PPFIBP2, IER5, EPHB4, CXCL8, ARVCF, DLG3, MYOCD, TSPAN1, CAMK2D, SPARCL1, PRKCD, BIVM, SLC48A1, CDC37L1, CNTNAP4, CARD10, GAREM1, CCND2, PRPF40B, PKIB, GLB1L3, MCF2, FHIP1A, IL36R, EHF, POU4F1, ZNF18, ABTB3, CAMK2B, PLEKHA8, ARHGAP40, MARVELD2, KDF1, DOCK4, STX16, POLD4, AOX1, TNK1, MED8, SLC50A1, HIP1R, MUC4, HEY1, SLC6A9, TNNI1, LIPG, STXBP2, IL37, ELFN2, CEMIP, LHX5, B4GALT3, SDR42E1, DBNDD1, CPLANE2, PIWIL4, SERPINB9, PRKD2, KCNJ2, LETM2, SERINC2, EFNA3, MAPKAPK3, TTLL12, KLK11, APOL1, NRCAM, HTR1D, FCGBP, DTX3L, ARHGEF4, NET1, TOR4A, SMPDL3B, DUOX1, MGARP, HLA-DOB, ZNF516, ADIRF, GPR4, CDCP1, ATF3, TINAGL1, POLB, ASB4, YIPF2, EPB41L5, CTTNBP2, LPAR2, MTARC1, KYAT3, ETV4, MMRN2, STAT2, MARVELD3, PTPN13, PHLDB3, PLAUR, ACSL3, BEST4, GLUD2, GSDMC, CLDN7, TMEM62, SAMD10, PDXDC1, CELSR1, GGT6, ABCA6, B3GALT4, FMNL2, MMP25, GRB14, ZNF846, PTPRF, LMO2, PLPP2, CD82, AMT, PCMTD1, NAGS, ANO1, GALNTL6, ZC3H6, NCAN, PLEKHF2, PARP8, CDKL2, CHST9, PRDM12, CCDC62, TMC8, DENND2D, SULT2B1, GSDMA, CDC42EP2, DLEU7, GDPGP1, FOXP2, TNNT3, BTC, E2F5, PHYHIP, EHD3, SLC44A5, SEMA3A, FOXA2, ZNF165, RPS6KA1, COG5, THAP10, STK26, OAS3, GOLT1A, NECTIN4, KRT9, PRSS22, P2RY6, SLC27A2, SLC22A15, HLA-C, KRABD5, ERCC6, THSD1, IL17RE, RAB38, FAM89A, RHPN1, ACSS2, CCDC186, ARFGAP3, BTBD8, DNAH14, SH3TC1, SLC45A4, FAHD2B, ANTXR2, FAS, CDC42BPG, GTPBP1, TRIB1, TLCD2, RAC2, PACC1, ITPKB, PER3, ZBED2, KCNQ4, LTC4S, RMI2, CYP26B1, CDH16, SPINT2, PDLIM3, CIMAP3, S1PR5, ZNF341, B3GNT3, TUBG2, ITGB6, TM4SF19, IL17RD, BICDL2, TAOK3, MKX, TMEM102, MYLIP, CBX4, DUSP7, OSR2, IVL, AP3S2, ZMYND15, DNAH3, P2RX7, MINK1, CNTN1, MMP9, FYB1, HMBOX1, ERAP2, ARHGEF37, RAET1E, DGKH, KLK9, ESR1, MGST2, IFIH1, GID4, DYNLT4, WDR91, PADI2, CREG1, AQP1, TGIF2, SYBU, HES1, TARS2, TESMIN, CCNO, TTBK2, LPAR6, NPR1, APEH, KCNK6, DYSF, APP, ITGA2, MR1, LAD1, PPP1R18, SAMD13, ADRB2, KRT33B, ENKUR, PTPN6, ITGA7, TP53INP1, RNF44, GRIK2, IRX2, PKP1, COMTD1, KRT16, EBI3, SORL1, MYO6, ACVR1B, TBX1, IKZF2, LDB2, GOT1, KIAA1328, PLEKHA4, GALNT12, FUT2, DSC1, MOSMO, SLC35D2, TRPV4, FLI1, ANKRD13D, HAPLN3, SAXO4, TMEM125, SRPX2, KLHL36, SERPINB3, SIRT5, SYTL1, TAP2, KRTAP2-3, RND3, TPRG1L, GRAMD2B, ARID3B, UPK3B, TOP6BL, PGM2, LAT2, HMGA2, CIITA, RASGEF1A, SCD, GCOM1, DCAF10, ZXDA, EXOC6, NATD1, DOCK6, TNIP3, SNX10, NLRP12, ZNF274, TMTC2, GRK5, CDH5, ATF7IP2, DMKN, PALMD, SLC6A11, PPM1N, CYYR1, TESK2, SLAIN1, SPATA2L, PANK3, PNPLA3, CREB5, KBTBD3, LY6D, CLCA2, DBT, BLCAP, LYPLA2, SH3BGRL2, MAST1, RSPH3, TTC22, FRA10AC1, TF, C9orf72, OR52E2, MDFI, SLC68A1, ZNF816, CLIP2, CYRIB, BRWD3, TRANK1, NTNG2, PCCA, GAST, GPR87, AIF1L, EN1, PODNL1, LYPD3, HAGH, NFASC, RGL3, PTK6, SGK1, ANK3, DSCAM, CRB3, ANKRD22, CLDND1, CPEB3, LTB, RAB3IP, MPHOSPH6, FRAS1, RNF149, SLC7A5, SNAI3, AMMECR1, BIRC3, THAP2, FST, TRMT44, SLC9A7, ABLIM2, CHEK2, RASA2, FAAH2, RAP1GAP2, CFAP298, ACOX2, CADPS2, PTGS1, CAMSAP3, LRRN1, PARD6G, F12, PARP9, RNF223, HDHD2, GPR153, TTC39A, RPAIN, ADTRP, FBXL16, KCNN4, STAP2, DAB2IP, HSPA1B, AKR1A1, PRSS8, AGAP2, USP4, MICA, STARD5, GCNT3, AIM2, POU2F2, PTPRU, DQX1, NAPRT, ST14, NDUFA7, AKAP3, NECTIN1, ACTA2, RUMY4, PIR, HSPA1A, YPEL4, LLGL2, TRPT1, ARL14EPL, SNCA, MAP2K3, KDM7A, POLR1H, CRB1, TAF12, PPARGC1B, FXYD3, TRIM8, NGFR, NHERF2, PLK3, RBP1, ACBD4, MROH6, KRT14, SLC39A11, ABHD17C, SEMA4A, ATP11A, TCEAL2, BCL2L1, SLC44A2, LMTK3, TMBIM1, DHRS3, RETSAT, PROSER2, C1orf210, PLXNA1, COL17A1, TSGA10, HTRA2, ZNF460, LIF, ADAM15, SYNPO2, S100A2, ADCK2, MICAL2, CERS4, GCC1, CMTM7, SYT8, SLC27A3, BCL11A, LPCAT4, TREM2, PRR15L, CITED4, SPRY2, LRRC28, NPDC1, EDA2R, SDC1, ANKK1, LIMK2, FLRT3, L3MBTL3, CAPRIN2, DEF6, TGFA, IRAK1BP1, CYP2J2, PYCR1, TPRG1, ME2, ZNF582, DUSP8, CD9, ADCY6, COL4A1, PHLDA3, CYGB, TACSTD2, FAM169A, KCNK1, PRX, DGKA, ATP6V0D2, KRT23, PRXL2A, GCSAM, TSPAN13, ETV5, MREG, TREML2, TNNI2, GRAMD1B, GDPD1, FAM24B, RBM11, CPNE8, LOXL3, FAM117A, SREBF1, NEUROG2, KLC3, CDH13, OXNAD1, SERPINB2, SSH3, RNF125, TMEM238, GBP3, ALOXE3, SLC2A9, FBXO44, PDE1C, RHOV, PKHD1, LGALSL, SP110, EPS8L2, FAM110A, SLC5A2, FHDC1, PTAFR, TMEM156, KRT81, TMEM51, NEIL1, CD177, TLL2, CARD16, SUN3, OMA1, EPS8L1, TICAM1, PAK3, PRDM16, MAPK13, EPHB3, TRIB3, DOCK9, SCGB1A1, C19orf33, LYPD6B, RAB25, PSTPIP2, ADAM8, ITGB4, PICK1, RASSF6, ATP8A1, REEP6, CXCL16, RHBDF2, ANKRD65, CD14, CASP1, MOCOS, LMBR1L, SLC5A5, IGFALS, WIPF3, WRAP73, LAMA3, SH3BP1, GAB2, GFI1, EPHX2, HES6, FUT1, SMIM29, S100A11, F2R, KCTD12, DSG2, KLK8, EPHA1, CDKN1A, LRATD2, PHACTR3, ITGA3, AREG, GCA, RAB3D, DUSP18, SLCO4A1, DEDD2, CTNNBIP1, ACTBL2, SQOR, CAMKMT, SOX7, PRKG2, GALNT14, SLFN5, TMEM54, CYP4X1, TBX19, ADAM28, VIPR1, EIF4E3, TTLL11, MTSS1, ZNF397, TRIM22, PGPEP1, IL27RA, SH3KBP1, TMEM232, FLT3LG, LRG1, MMAB, PCLO, BTF3L4, CDC26, WBP2, ARHGEF16, CX3CL1, VAMP8, ZFP28, ARHGAP26, LEMD1, ITSN2, ID1, MAPK10, SH3RF2, NR3C2, GAN, CLIC3, ZPR1, TRIM21, ST3GAL5, MEFV, F3, VAV1, CCDC24, PLPBP, TRIM34, KLHL3, CTSH, GLS2, PCDH19, PLXNB1, DENND1C, CEACAM1, KRT6C, MN1, GRK3, CSKMT, CFLAR, CSGALNACT1, HAP1, TRAPPC9, XK, ELOVL7, MACC1, MOGS, ADM2, STEAP4, ST18, ZNF805, BTN3A1, PLLP, DBP, SLC46A1, SH2D2A, SLC18B1, SAMD9L, GRAMD1A, RHOC, ADGRV1, METTL27, PIP5KL1, TRMT11, AASS, TLR2, TENM2, PROM2, SOD2, TRAPPC14, KCNS1, CEACAM19, COL9A3, FZD5, RNF19B, SP100, CALML5, CLDN16, TUBGCP4, KDM1B, PRR5, DUOXA1, SCAPER, LTBP3, SGCZ, ELOVL4, RNF169, LRP4, IL1RAPL1, SLC1A5, LRRC8B, TBC1D30, EXOC1, VWF, CDH3, EFNB1, IER3, PAGE1, LYSMD2, CAPN14, CNGA4, PRKCZ, MBOAT2, RHOF, ZDHHC13, SLC4A3, CKMT1A, HLA-DQB1, STAT4, CYP1A1, FKBP1B, CMIP, NBL1, PTGS2, HOOK1, PPP1R14C, EFHB, LRRC49, C16orf95, S100P, EDN1, KCNV1, IL4R, NHLRC3, FLOT2, MAP3K10, TTC28, RHBDL1, RNF224, CD46, ARRDC1, TBC1D2, SH2D3C, SYT7, GALNT3, MPZL3, BCO2, FGF5, CARS1, JAK2, NPM3, NEU3, ZNF385C, INKA1, INSIG1, NKD2, HMSD, NIBAN1, CBR4, GRHL1, PDSS2, TMEM41A, PLAT, RAPGEF3, DOK4, YOD1, SEMA6B, SIRAL2, CEPT1, PPOX, PPIP5K1, DUS2, METTL25B, BHLHA15, COL4A4, CACHD1, UGT1A6, PTPN18, HINT3, VANGL2, CHST1, INO80C, SPATS2L, IFI16, CCDC146, ZNF277, HSD11B2, ELMO3, POLG2, EML6, FUT3, ALDH3B2, SGK3, LAMC2, C22orf23, RAG1, ZFP57, NPRL2, KIAA1217, TLNRD1, SERPINF2, GNA15, GGN, DLG1, KLF8, CHAC1, FOXA3, EFEMP1, MANSC1, PPP1R13L, FGD4, NR4A2, FAT3, GPD2, ST6GALNAC5, MT1H, LNPEP, F2RL1, KIF27, TMCC3, CNGA1, SLC22A23, PHGDH, SLC4A11, CHRM3, EPB41, AKTIP, KHDC4, VWA7, RASGRF1, DENND3, ETHE1, SLC45A3, SRI, NT5E, GCKR, LRP8, MINDY2, SLC19A2, PPP2R5A, HOXA1, STEAP1, TBCK, SPTBN2, LRRC8A, EPN2, ATP6V1F, NFKBIE, MID1IP1, SMCO2, RAPGEFL1, ATOSB, FAM181B, SLC6A15, RNF170, LY6E, MVD, ZFP36, TRIM31, MBNL2, PIGV, ZBTB48, LAMB3, DSG3, NTF4, RLBP1, TMEM216, STN1, PTGIR, TEF, NFKB2, PDCD1LG2, MYO1B, EGR1, CRACDL, LONRF1, MCTP2, TMC6, LRRN4, GJB2, KRTCAP3, SPRYD3, F11R, USP25, DTNA, ELK4, FSCN1, SLC16A13, SOX13, SH2D5, MAP2, ULBP2, EXD3, DENND2C, ADAD2, SH3PXD2A, ABCA10, PIP4K2C, MMP28, STARD10, KLK7, PDCD4, DESI1, CBLC, ASPHD2, PNPO, NELL2, CGB7, ZNF600, GSTO2, ZNF543, NTM, FAM135A, CCDC88B, SEMA3F, DNAJB6, CLDN12, IGFBP7, INPP5J, TNFSF15, MERTK, INHBE, SYTL3, PLSCR1, SOCS2, ITGA6, AIG1, CLDN4, GIPR, PCED1B, MAMDC2, MST1R, UBALD2, DGKQ, NUP62CL, SPG11, MICB, NOA1, DCST2, AMN1, TRIM69, NFE2, XDH, VWA2, PRDM8, IGSF3, LRIG1, IFIT2, LNX2, ACVR2B, IGSF8, MARCHF1, APOBEC3B, HMOX2, DNAJA4, ANKS1A, FDXR, EDEM3, ZNF607, KBTBD6, ZDHHC2, PTK2B, ILDR1, SNCG, S100A14, BBLN, YARS1, IL1RAP, IER2, CNKSR1, MCOLN3, RHCG, SNPH, TVP23C-CDRT4, DUOXA2, C16orf54, SYTL4, RAPGEF5, ACE2, OAS1, REPS2, EPB41L4B, TRIM7, ARHGAP8, OCRL, SFN, CHRNB1, ITGA10, C1orf74, ANXA9, DGAT1, PDGFD, ANXA3, MYL2, PLIN5, ACP7, FAT2, MARCHF9, STEAP2, SRCIN1, DUSP16, MYO1D, DAPP1, TRIM17, ANKRD46, INTS3, HEMK1, TPD52L1, N4BP3, PARP12, NCCRP1, CSRNP3, ACER3, ACACA, RNF128, TNF, GRTP1, SULT1A2, DYNLL2, AHCYL2, TDRD5, OAZ3, RPRD1A, ISG20, LTA4H, FBXO27, FOXO4, NEURL1B, TNFSF10, SLC12A7, FGFBP1, FAM8A1, KCNQ5, ARTN, HSH2D, AFDN, MKNK2, WNT7A, ATP9A, SREBF2, RNF43, IFNGR2, CA11, ANO9, OPN3, INSL3, DENND11, CLIP4
Column: 41598_2017_19010_MOESM6_ESM.xlsx-Coding-Unnamed_60
Caption: the DEGs for both p-values and q-values into protein coding genes (PCG) (Supplementary Tables **4A**)  Supplementary table 4A

Genes (362): FOXK1, VILL, KRT18, EPN3, PRR15, SH3TC2, PTPRE, BICDL1, PDGFA, MARK2, HECA, IFFO2, C1orf116, CDH1, MINDY1, CA13, EPHA3, ZNF385D, CDS1, MLKL, DSC2, DUSP5, LDLR, PIK3R3, DSP, ARHGAP27, KRT19, PDZRN3, STRBP, DNM3, LRBA, MXD1, RIN2, DTX4, PPL, ALPG, YRDC, SCEL, TIMP3, MVK, ITPR2, GJA5, EGR4, C1orf226, FRMD5, PXDN, TRPC4, UNC13D, CAMK2N1, CACNG7, MYO18A, CCDC69, SLC31A2, ACOT11, FASN, TRPV6, DLK2, CAB39L, CALB1, PDZD2, ADAMTS12, TNFRSF18, DCLK1, ADRA1B, CC2D1A, PRRG1, EHD4, ARHGDIB, CARD11, AQP3, ARFGEF3, SACK1B, KLK5, ADAM19, BEX5, RSAD2, NEDD4L, MDM2, IGFBP6, ANGPTL4, PDGFB, CHIC2, INPP5F, AUTS2, AP1S3, GMIP, PDLIM2, ERP27, CCND1, HR, TAPBP, CYSRT1, SPRED2, KIAA1671, CDH4, ZNF318, PARD6B, PITPNC1, TMEM184A, MYORG, NHSL1, IL23A, ZNF561, INAVA, SLCO1B3, IDH1, ERRFI1, ADAMTS9, IRF1, PLCG2, HIVEP1, TFCP2L1, EGR3, CREG2, EGFR, NHERF1, SFRP1, OVOL2, HMGCS1, PCSK9, GJB5, P2RY2, IFIT3, PTPRB, ZNF462, RBM47, FGD3, TDRP, DUOX2, TGFBR2, FDFT1, SERTAD4, APOBEC3C, PCYT2, GLIS2, GRHL2, EZR, MUC1, SLC28A3, TLR4, NDN, BMAL2, APOL6, C6orf132, MTUS1, EPPK1, MPP7, LIPH, SACK1A, PTPRR, MKRN2OS, SORBS1, ITPRIPL2, SQLE, SLC39A4, NOS1AP, SLC22A5, CYP51A1, MAP7, AFAP1L2, HSD11B1, IL2RG, ABLIM1, TAB3, VGLL1, ADAMTS1, TNFRSF10A, TMC5, PATJ, CRYBG2, DHCR7, LRRC1, CHST11, GRIP1, NCF2, STARD4, RNF39, RNF144B, SHROOM3, HMGCR, OVOL1, PCDH1, RDH13, PLEKHA7, BSPRY, NIPAL1, PLXDC2, MALL, CMPK2, ARHGEF28, CNN2, CMKLR1, TMEM135, LSS, GJB3, CYBB, OSBPL10, KLF3, SOWAHC, MISP, IGF2, LAPTM5, SDR16C5, CBFA2T3, HSD17B7, SOHLH2, SRP72, ARHGEF35, SIPA1L3, PER2, PIK3C2A, ADGRF4, OXTR, PLD6, UBASH3B, DUSP9, LPIN1, NMU, APOBEC3G, CACUL1, RIPK4, SGPP2, KLF4, NOG, BHLHE41, HS3ST1, CLDN1, VDR, TENM4, SLC24A3, BACH1, DHCR24, KCTD1, DDX60, AFF3, KLK10, SPAG1, CGN, CXADR, LANCL3, KRT80, ITGB7, RBMS2, NR1D2, RTN4R, ANOS1, NHSL3, SOX9, BCR, EPHB2, KAZN, ESRP2, MOB3B, PDP1, CASZ1, PCDH7, OSBPL2, TRIM29, LPAR5, TMEM178B, EMP1, TMEM200A, CHST2, CTNND1, HBEGF, OCLN, STRIP2, GATA6, TNS4, PRRG4, RP1L1, ATP8B1, FRRS1, PLS1, PKP2, EVPL, NRIP1, ADAP1, SYT14, ANKRD1, EXOC6B, MYH14, TGM2, NEURL1, FARP1, ARHGEF5, PFKFB2, LHX1, PDPN, DUSP4, ANXA8L1, NEDD9, SPIN4, RAB11FIP4, FZD8, KHDC1L, RASEF, RUNX1, SPRY4, MICALL1, MYO5B, RARG, ADGRG1, MAOB, GPR3, RAB17, AMOTL1, CAVIN2, FERMT1, MSMO1, OLR1, MAOA, WNT9A, HMGA1, CACNG4, SAMD9, SACK1H, TSPAN18, USP43, CLOCK, OTUD1, NR1D1, MAP3K1, GPRC5A, ZNF488, GALNT1, EDAR, UNC5B, BCAM, SCNN1A, CCDC120, F5, SULF2, TNFSF9, LAMA1, CTC1, COBLL1, DOK7, SAMD12, CEBPA, MARCHF4, CLDN9, SLC1A3, SLC9A1, INPP5D, PLXNA2, SERPINB5, IDI1, MFSD6, RPA4, SLC13A5, NALCN, UPK2, PLAAT4, SLC52A3, ADGRL1, ALCAM, FAAH, ARK2C, SH2D3A, GSK3B, GFPT2
Column: 41598_2017_19010_MOESM6_ESM.xlsx-Coding-Unnamed_64
Caption: the DEGs for both p-values and q-values into protein coding genes (PCG) (Supplementary Tables **4A**)  Supplementary table 4A

Genes (83): CTSF, TLCD5, CA9, CXCL3, SPANXB1, MAP3K12, CLXN, SELENOM, TERT, RGS2, H1-2, MAGEC2, TFAP2E, ARPC4-TTLL3, NOS3, PLPPR3, C3orf18, MME, MMP7, DCHS1, SCUBE2, NDRG4, GAREM2, SPARC, CAMK1, FBLN7, GBA3, OTOGL, CCIN, TIGD1, QPCT, CBARP, TNFSF12, NDNF, CYS1, SEZ6L2, FADS6, SEC31B, AS3MT, NME4, ADAM23, WNT10B, IGFBP3, MXD3, CDK15, RAMP2, PGAP4, IL13RA2, SOBP, PLTP, HOMER2, ID3, P3H3, HLA-DMA, C1QTNF1, MAGI2, TPTE, IGFBP4, NPAS2, COL3A1, SCG5, SPOCD1, ZNF711, PCDHB6, EFCAB12, HLA-DMB, C1QL1, ARHGEF25, SLC35E2B, CLK1, THNSL2, RAB6B, FCGRT, ZNF775, HAGHL, NAT14, HTRA1, C2, NPR2, ENPP1, APBB1, TRDN, PODXL2
Column: 41598_2017_19010_MOESM6_ESM.xlsx-Coding-Unnamed_66
Caption: the DEGs for both p-values and q-values into protein coding genes (PCG) (Supplementary Tables **4A**)  Supplementary table 4A

Genes (1372): RRM2, C10orf67, SCYL3, ZNF268, NXPE3, SMC3, SLC25A24, ALG1, RAI1, MEDAG, UBR3, SIRT1, KDM2B, CHD3, BCL2L11, BDNF, TRIM26, BRCA1, GNAO1, TRAM2, PWP1, MYO9B, SETD1A, OTUD7B, ANKRD13C, KRABD3, OPA3, PCBP1, PI4KA, MAPRE1, PAXIP1, NOP58, MDFIC, ARHGEF12, RFWD3, MCM3AP, HNRNPK, CYB561D2, TM9SF3, SH2D4A, MATN2, LARP1, ATL3, ARPP19, ACTB, TIMP4, KTI12, NOTUM, ZNF653, ZNF654, DNAJC17, MOCS3, RRS1, FAM111B, LGALS8, PCDH17, ZFX, MAN1A2, ANXA5, RAB8A, TIAM2, SPRING1, CDC73, IRX5, ZNF747, C19orf47, CAMK4, WDPCP, FIGNL1, ARHGAP31, TRIM62, RCC1L, MRPS2, GRSF1, FOXM1, CCDC138, ZNF559, CPSF6, NSRP1, PPARG, HNRNPM, NSUN2, TLK1, PHEX, GTF3C4, CNNM2, PLEKHA2, MED1, TMEM185B, FAM20C, TRPA1, NAA25, MAP3K2, ING3, YTHDF2, MTSS2, MED10, IMP3, ZZZ3, ALPK2, VCP, CXCL12, DUS3L, ARHGAP29, DHX57, RELL1, RELA, STIM2, ZNF687, VXN, INTS1, HMGB1, MYLK, PARP1, MARCHF8, SLC25A3, EMILIN1, GNL3L, COL1A2, STARD7, LRPPRC, NUDT21, KDM8, NUP54, CIRBP, RRP36, SUZ12, AP5S1, NAT1, SH3BP4, DNAJC11, HAUS2, KLHL4, GLI3, GINS3, FBRS, RRP1B, TUBGCP2, GPR146, ATP2B1, GPATCH8, RARB, NR3C1, KPNB1, MRPL54, DDX5, NOL10, HTATSF1, KDELR2, ANKMY2, ZNG1E, CLTC, AMOTL2, EMILIN2, ATP6V0D1, SELPLG, EIF3B, RARA, ALDOA, BICRA, ALDH5A1, SHISA2, TCERG1, AZI2, ZC3H4, FKRP, BAZ1B, PTPN11, ABCF1, PSCA, TEX10, ANLN, SLC35E3, POLE3, VPS18, DCLRE1B, ZNF35, MTDH, PHLPP2, SIAH1, PABPC4, ZFR, USP16, IKZF4, ARHGAP35, CCT6A, PTGER4, TIMM17A, PSMD2, ATP13A1, DOT1L, TNRC6B, RBL1, AGAP1, FAABTP, TET2, TNFRSF9, SNRNP200, C8orf58, STARD13, EPB41L2, CDH2, TMEM263, RAPGEF1, GZF1, MITF, GTPBP8, MCM2, HDLBP, CNOT9, TMPO, POLR3H, SMPD4, TFPI, PRLR, SDK1, PRAG1, MCMBP, IL1R2, TUBGCP5, METAP2, ZNF776, MAT2A, LRRC7, NCAPH2, DUSP12, AMIGO2, SKIDA1, CYP20A1, AP5Z1, ZNF668, TRIO, CLPTM1, SVIL, MORN2, RSL1D1, TELO2, WTAP, NQO1, XYLT1, HPSE, ZNRF3, FECH, GAS2L1, SP3, ADAM33, WDR81, CASKIN2, ZNF865, RIPOR2, SLC39A14, HMGB3, TLE3, SUPT6H, HSPA14, PRP4K, KPNA2, TENT4B, RFX7, ZNF45, TSNAX, LIN54, ZNF207, NSF, PHAX, NNT, PINK1, PPP1CC, SLC41A2, DLX3, SF3B1, GLRX2, PRPF8, GPATCH4, MFSD8, IRX3, TRAPPC10, E2F2, SNX8, SMAP2, MINAR1, AGFG2, GINS4, PARL, FTSJ3, UBL3, MAP6D1, ANP32E, KDM6A, BCAT1, INTS6, DDX23, CHFR, SEC61A1, USP5, HIVEP3, FBXL3, RPTOR, RLF, SAMM50, ATXN1, HNRNPD, KIAA0825, NPLOC4, ILF3, TSPAN12, EGLN1, AJAP1, ZNF407, KBTBD4, MFHAS1, PSMC2, HNRNPA2B1, ZNF414, FOXL2, ZNF148, RNF216, MOB4, SCAF8, ADRM1, LIMS2, CDK2AP1, FOXI1, AMZ1, CDKN2AIP, SERPINB8, MRTO4, SLC26A2, HNRNPR, MEIS2, SLC30A4, NOL7, KPNA1, UBAP2, USP1, ZYX, TAF5L, DONSON, SETX, TTC39C, DDX56, FANCD2, ZNF384, BACE1, AAR2, ABCB10, ACTRT3, GCLM, SNX18, WDR73, SHB, NIPA2, MRPS18C, ADAMTSL1, TMTC3, CENPU, ALYREF, CENPN, NFIC, FASTKD5, SLC22A4, DNAJC3, SLC6A6, IBA57, IPO5, ASH2L, NFIB, NUP188, FGFR1OP2, RASSF8, ZZEF1, GPI, PTER, ANKLE2, TSC22D4, WASHC4, NBPF9, PDS5B, MRM2, GALNT10, SLC4A2, CS, NOP56, MGMT, ZNF639, TOMM40, MSH3, MEF2C, SEMA3D, ELAC1, PLPP4, DDX54, RYBP, FAM20B, SNIP1, CHST3, GLMN, POFUT4, NEK7, NSMAF, EPM2A, FBXL14, TCF19, C4orf46, KHDRBS1, CEMIP2, RFC5, ECHDC1, LIG1, PYCR3, EFNA5, TP53RK, SP2, GPS2, RBM15B, COX11, TBL1X, ZW10, SDK2, TLE4, TXNL1, SPRN, ZSWIM1, CALHM5, WBP11, ACSL1, STXBP4, AVEN, NUDC, LPIN2, CORO1C, UAP1L1, ADRA1D, VEZF1, ABCD3, KANK2, PPP2R3A, PIP5K1A, DNLZ, SYN3, LCMT2, GSR, B3GALNT1, PPP1CA, DGCR8, LPXN, HEATR3, LASP1, KIF5C, SLC29A3, GINS1, BCL3, KIF20B, ASTE1, CHRNA5, BPNT2, RBM14, USP14, RBMX, NCOA5, EFHD1, COL1A1, ZDHHC5, POLE, ARFIP2, NUP98, MUC7, CADM1, ABCC9, MSI2, DARS1, DNTTIP1, KPNA3, CMKLR2, ABCC4, MFSD1, KIAA1549, KIDINS220, GRB10, PLRG1, ZNF114, ADAMTS16, CRPPA, ROCK2, WDR62, IMPA2, NCKAP5L, PSMC4, ZFYVE16, ARRB1, MACO1, MNS1, MAD1L1, TFAM, DNAJC25, CDA, CAPRIN1, GAK, ZNF469, SLC61A1, PPFIA4, SLC25A20, PSMD1, PLEC, MCM7, ZNF79, SAFB, PCDHGA9, PGM1, TMEM164, SCFD2, UNG, SYNM, AHRR, RPP14, ABHD13, PLK4, DTL, MB21D2, PPP3R1, FAM168B, SART3, KIF3B, LANCL2, MPDU1, MCOLN1, EIF4H, SMARCA4, CHAF1A, TRRAP, PPM1H, IL17RA, IDE, ABCC3, ZNF827, ZCCHC14, PGK1, TLN2, SLC12A8, EIF2B1, MFAP4, KANSL1, RRM1, LBH, ARL4A, IPO7, ADNP2, SDC4, RBM5, NXT2, EXO5, TTC3, TGS1, AIMP2, SPTAN1, NRP1, HOXA7, HNRNPA0, SYDE1, TNFRSF19, DSEL, CTTN, TSN, SSR1, CYP1B1, TXNRD1, CENPM, CDC27, POLR2M, TACC1, RPL6, CCDC137, FAM171A1, WWP2, ZNF350, EIF3F, SF3B2, SLC19A1, CSPG4, ALPP, BRPF3, OVCA2, ORC1, NCAPD3, TCP1, ARID1A, SWAP70, PANX1, USP15, NPAT, NUP153, SYNJ2, FBXL7, HARS1, PLIN3, GBE1, BRI3BP, TENT5B, ELL2, ZNF26, SPON2, EIF3I, XRCC5, TRIB2, RP9, ZNF782, ASPSCR1, CDC6, ATF1, MED13L, TMEM192, TMEM37, POLR1F, TOR1AIP1, TCAF2, HNRNPF, E2F6, SNAI2, MED15, MEPCE, PTPRG, MPHOSPH9, RASSF4, TBCE, CHML, ZNF354C, SEC14L1, FASTKD3, DNMT1, ING2, CRTAC1, AMPH, JAGN1, TP53I3, ALKBH5, INHBB, BRPF1, S100A3, PMEPA1, SMDT1, PIGW, VPS33A, PSMB2, MSH6, PSPC1, ATAD2, BRIP1, PCM1, PSMD6, CHN1, MOSPD1, PTDSS1, SPTBN1, EFTUD2, SRSF1, SEC23IP, TMEM67, PTPRK, ZMIZ1, ZBTB35, KCNH1, ZNF367, KDM4B, ATF5, INPP5K, TRDMT1, SMN2, TMEM201, TRIM28, ATP1B1, CUL2, PTS, GBA1, ZFAND5, HEG1, MYBL2, ZBTB7C, CPZ, PFKFB3, SMC1A, PCDHB5, SLC25A13, GAPDH, TRA2B, RTL8B, STAM, TMEM97, INTS7, SLC2A6, KCTD8, POU3F2, MSH2, CD70, ROBO1, SAGE1, TPMT, ERI1, ASAP1, TAB2, TNS3, TMEM248, AIFM2, NMT2, CPSF7, DDX39A, PIGB, CHAMP1, SMARCD1, DNAAF8, SLC7A6, SIPA1L2, BOP1, ZNF365, SPHK1, EIF3J, CTDSPL2, WBP1L, IFT70A, SUSD1, SPECC1, TBC1D4, CDC42EP3, PDHX, CHPF2, FOSL1, EFNB2, INCENP, USP36, POLA1, CLSTN2, HOXA11, SLC18A2, ESYT1, FGFR1, PSMD11, ATPSCKMT, MCUR1, IDI2, ZBTB2, FBXO9, RIF1, SLC35E1, TMEM39B, SMC2, KCTD10, SEC31A, C6orf62, NOL9, PRICKLE2, MRTFA, DDAH1, RCHY1, NOCT, CACYBP, PRKRIP1, UBA5, UCHL1, MAPK1, ADAT1, ARHGAP45, RLIG1, CDC5L, NACC2, ZFP91, CARD6, GSPT1, HNRNPH1, NXF1, DDX42, CCDC47, SLC36A4, FRMD8, WDR43, HOXA10, PDPR, MTFR2, RBBP4, SRRT, NUDT15, LRRC59, GASK1B, TBC1D13, PTGER3, CHRAC1, NDC1, FLNA, THRAP3, MCM3, BCLAF1, PTP4A2, RHOBTB2, ELAVL1, PCBP2, POLR3C, LRRC61, HERC3, B3GLCT, FAM13B, CYB5R4, ZNF703, FAM13A, TBK1, PPAN, NASP, ROR1, GGNBP2, MRPL1, OXSR1, RUNX2, CUL4B, SLC38A10, LDHA, SMAD7, SIX2, ALG13, UGDH, CDT1, CPA4, UBE2O, CCDC97, TIMM22, GJC2, DPY19L1, LNX1, RGL1, RABEP2, TRIM2, CFAP45, BMP2K, RNF126, CD163L1, PRPF3, POM121, PRSS35, BRD4, CNTF, TPM3, LPCAT2, RCOR3, ASNSD1, PLEKHM1, PTBP1, TBC1D9B, SCAMP4, CCT2, CPT1A, KAT2B, DOK3, ZNF16, MYH9, MAVS, DPYSL2, ANKFY1, S1PR1, CTCF, ENAH, TGFBR3, CCNJL, SUOX, DKC1, CILK1, MAD2L1BP, RAN, PITPNM3, E2F8, SIK3, AGPS, CLSPN, SRSF3, SSRP1, RBBP9, AKR1B1, TMEM131, TPP2, NIFK, TCF7L2, CBX2, IQCE, STK11IP, DYNC1LI1, SMARCC1, DCTN1, NCDN, MARCKS, PLEKHG2, ZNF737, RTKN2, CTH, KRAS, TIRAP, SLC1A1, POM121C, DCLRE1C, HNRNPUL1, MYADM, CASC3, ZFP82, FNIP1, IL7R, G6PD, KIF23, SEMA3C, KIF13A, GORASP2, FEN1, ITGAV, CSDE1, DPP3, DHFR, CCAR1, UPF3A, MMP16, LOXL2, FKBP15, SLC25A18, ACBD5, PARVA, DRG1, MSTO1, PRPF6, ZNF140, ZNF395, KCTD9, SEPHS2, HTR7, YWHAB, USP22, PRCC, AMIGO3, PSMA2, RAB21, RFC2, NEDD4, NCK2, COX18, PI4KB, ZNF618, ZNF180, PNMT, ASXL1, PDK1, SYT12, RPUSD1, TENT5A, ESPL1, HSPA9, ZNF335, CLCN4, PABPC4L, RAVER1, EIF4G1, GPATCH3, PGBD2, ZNF628, KAT6B, WSB2, UFD1, PRDM4, FUBP3, PIK3R1, NR2F1, MRPL20, MTUS2, SOAT1, PDZD8, KDM2A, BLTP3B, STT3A, NCOR2, ESCO2, PPP4R1, SFPQ, POLR3B, VPS51, PDGFRB, NHLRC4, HK1, SDC2, SLC35F6, RTL3, MED22, NRG1, NCOA1, CRISPLD1, GGA2, ANAPC2, TRA2A, PDGFC, RFLNB, PRADC1, ABHD2, TCEA1, ATIC, APEX2, AP1B1, RMP64, SEMA5A, SEH1L, YJU2, MATR3, C10orf90, SAR1A, MCM4, HNRNPAB, BORCS7, NBN, RTN3, ZNF574, REPIN1, PLAA, CCDC86, CCDC157, TNNC2, PRDM5, FOXF1, ADAM12, ARHGAP11A, GMPPB, EEF1A1, DCTN4, GTF3C6, LNPK, WDR7, RFC1, E2F3, ZNF408, RNF182, MCM5, SIN3A, ADI1, DDX3X, TLCD3A, XRN2, NAT10, PPP6R3, IQCK, TRAK2, SYNCRIP, HS2ST1, NOL12, PCNA, BICC1, TOPBP1, PRMT2IP, PITRM1, KHSRP, CPPED1, DDX51, ZWINT, BAG1, DNAJC9, NPRL3, BMPR1A, SRPK2, UBE3C, KSR1, KITLG, UBP1, SEPHS1, IL6ST, ARHGDIA, PROB1, PLCL2, ZCCHC24, MLEC, RHOG, BRAP, RBM4, DHX37, AOPEP, SLC25A46, WWC2, MED25, LGR5, PSMG2, ARMC6, ZNF629, SAP130, AHDC1, NCOA4, TRMO, JAK1, STX2, BMF, ZC3H7A, NTF3, GPATCH1, BIN1, TP53I11, DOP1A, FOXJ3, YAE1, WDR4, SUGP1, INTS5, KDM3A, KIF11, HASPIN, HENMT1, MYH15, KIF24, METTL1, TAF2, VANGL1, COMMD9, CDV3, SEC61G, MVP, EDIL3, NUCLEOLIN, BNIP3L, ADAMTS7, NEXN, TOE1, TGFBR1, AMBRA1, NLRC5, WNK1, TSPAN2, TIMCC, KANK4, ERCC6L2, LIMS1, CCP110, ELAVL2, RRP15, GTF2I, PES1, IRAK3, PNO1, GYS1, ATP6V1H, PKM, MUL1, GTF2F1, MCM10, DNAJC13, SYS1, DBR1, RBM12, STAG1, STC2, SETD1B, HNRNPU, TMEM127, SUV39H2, UST, TOMM20, SMAD3, MYH10, SF1, CC2D1B, TMED7, ZSCAN5A, EIF3L, PTHLH, RIT1, PLEKHO2, CIART, ARHGEF17, TFAP2C, EPC2, PHB1, CENPI, SLC9A6, JADE2, DDX46, ZHX1, CCN2, MAGEB2, TRAF1, GGCX, LARP4B, ANKRD28, FAF2, GOLIM4, BAMBI, RRN3, RBM3, PEG10, RB1, CDK13, TRIP12, SRSF6, UTP20, GDNF, AXL, ANKRD2, TEX261, SSX1, ARHGEF11, IFNAR1, CUL3, DNAAF19, SLITRK6, FZD1, MSC, L3MBTL2, KIAA1586, PTEN, LGALS13, IREB2, ELAC2, RAPGEF2, YKT6, BTBD3, TIMELESS, PCNT, EPGN, L1CAM, SYAP1, ARHGAP42, ACTR3, NABP2, ZNF324, HNRNPA1L2, SF3B4, QRICH1, ZMYM5, PCDH9, TAF9B, ZNF326, SETD7, VEGFC, DDX20, ACTR8, ORC5, PTPN23, SRSF2, WIZ, RBM45, MCM6, NT5C2, MAPK7, DMAP1, KLF10, ZMPSTE24, CCDC85B, EZH2, VPS35L, ZNF275, CHSY1, UTRN, MET, FBN1, LILRB4, SKIC2, AKAP8, MASTL, PHLPP1, UTP4, MXRA5, PRICKLE1, ANKRD13A, CLEC2B, SLC16A2, BEND6, BNIP3, CENPB, SUV39H1, NRM, RNFT1, KCTD3, NANOS1, PSMC5, FZD7, SF3B3, STC1, CXXC5, DCLK2, ZSCAN25, FSIP1, PRPF31, MAP10, INTS9, EEF1A2, KEAP1, TGOLN2, AHCTF1, SMIM3, ABCF2, EIF3CL, GPX3, GATAD2A, DHX9, SHMT1, FMN1, JAM3, WDR33, EXOC3, DHX29, RASAL2, LUC7L2, FIZ1, TMEM209, TENM3, TP53BP2, ETS1, PER1, METTL25, PGBD5, ROBO4, REV3L, SETD2, DDX1, NT5DC3, IL17RB, ERBIN, GLYCTK, MYO1C, PBRM1, BLTP2, CREBBP, HELLS, CSTF1, ZMIZ2, ARID1B, FAM222A, FOXRED2, COPS3, URGCP, SAFB2, ABTB2, LEO1, DPYSL3, BLTP3A, RPL27A, TMTC1, ZNF736, DHX8, ASF1A, ZNF613, DNAJB12, CCNG1, SART1, ARID5B, TFRC, TCF4, MTA2, ADAT3, TMEM119, GPRC5B, TNPO1, FAM204A, SPPL2A, DIPK2A, BCL7B, ENO1, UCN2, NRP2, MTR, ELF1, TIGD7, NFRKB, SPMIP4, ETF1, PLAAT3, PGD, PPP1R10, CRY1, CAVIN1, RPS27A, TP53INP2, GULP1, PALLD, ZNF592, SPIN1, ATF7, ATP6V0A2, QKI, NUP50, BMAL1
Column: 41598_2017_19010_MOESM6_ESM.xlsx-Coding-Unnamed_68
Caption: the DEGs for both p-values and q-values into protein coding genes (PCG) (Supplementary Tables **4A**)  Supplementary table 4A

Paper: PMC5792437 (part 28 of 66)
